Source: Rummagene, which extracts columns of genes from supplementary tables. Genes are given as human symbols even where the study used another organism, and not in the table's order.

Genes (6): COX5B, CYCS, IDH3G, PDHX, PDP1, VDAC1
Column: Table_1.PDF-0-Target
Caption: Click here for additional data file

Paper: PMC9670303
